Paper: PMC12847594
Source: Rummagene, which extracts columns of genes from supplementary tables. Genes are given as human symbols even where the study used another organism, and not in the table's order.

Column: 13550_2025_1354_MOESM1_ESM.docx-0-Protein_abbreviation
Genes (7): CDH17 CEACAM5 CEACAM6 EPCAM FXYD3 MUC13 TSPAN1

Column: 13550_2025_1354_MOESM1_ESM.docx-1-Unnamed_0
Genes (6): CDH17 CEACAM5 CEACAM6 EPCAM FXYD3 MUC13

Column: 13550_2025_1354_MOESM1_ESM.docx-2-Target
Genes (18): CDH17 CEACAM5 CEACAM6 CLDN4 DPEP1 EPCAM FAM3D FXYD3 GPA33 GPRC5A ITGB4 MUC13 NOX1 SLC1A5 SLC44A4 SPINT1 SPINT2 TSPAN1
